Paper: PMC13604615
Gene lists read by software from the paper's tables and supplementary files (Rummagene). Names were converted to human gene symbols, whatever the organism studied; row order is not kept.

Column: v1.xml-Table_1-CVDs
Genes (9): ATP2C1 CARM1 PRMT2 PRMT3 PRMT5 PRMT6 PRMT7 SLC25A10 TEAD1
